Paper: PMC4056462
Source: Rummagene, which extracts columns of genes from supplementary tables. Genes are given as human symbols even where the study used another organism, and not in the table's order.

Column: gb-2014-15-1-r15-S4.xls-Table_S2-Unnamed_8
Caption: transition events relative to HEK293 cells and excluded sites in differential exons (Additional files **4**)  Additional file 4: Table S3Top 300 positions with significantly enhanced occupancy in MCF7 versus HEK293 cells  Click here for file
Genes (255): ACADSB, ACOX1, ACTN4, ADIPOR2, ADNP, AHCYL1, AIFM2, ALDH18A1, ALYREF, ANKRD11, ANXA7, APOL2, ARF6, ARID1A, ARL6IP1, ARMH3, ARPC5, ATF5, ATP6V0B, ATXN7L3B, B4GALT5, BANF1, BBS5, BRF2, BSG, C1D, C6orf62, CALM2, CARHSP1, CASP7, CCDC6, CCT6A, CCZ1B, CD59, CD81, CDK12, CDV3, CELF1, CHD2, CKS1B, CNOT8, COX7A2L, CRCP, CTBP2, CXorf38, CYRIB, DCTN1, DDB1, DDX24, DDX3X, DOP1B, DTD2, DTX3L, DUSP8, DYNLT3, EEF1A1, EI24, EIF4A3, EIF4E, EIF4G2, EIF4H, ENSA, EOGT, FAM156A, FBXO22, FBXO44, GANAB, GATAD2A, GNB5, GOLGB1, GOLPH3, H1-0, HAUS2, HCFC1, HERPUD2, HINT1, HMGA1, HNRNPA2B1, HNRNPAB, HNRNPF, HNRNPL, HSBP1, HSDL2, HSP90AA1, HSP90AB1, HSPA9, IER2, IL6ST, IP6K2, IQSEC1, ISCU, ITPRID2, IVNS1ABP, KDM3B, KIAA0232, KIAA0930, KIF18A, KIF1B, KIF5B, KPNB1, LARP1, LEMD2, LETMD1, LNX2, LYPLA2, MANBAL, MAPK14, MAU2, MED22, MEPCE, MIDN, MLEC, MMADHC, MORF4L1, MORF4L2, MRFAP1, MRPL32, MRPL4, MRPS34, MYLIP, NAA16, NAA50, NACA, NAXE, NCBP2, NCOA4, NECAP1, NFE2L1, NOB1, NONO, NOSIP, NPLOC4, NSD1, NSD2, OS9, PCBP1, PCGF3, PCNA, PDCD7, PDPK1, PEX26, PFN1, PGAM5, PHAF1, PHAX, PIGA, PISD, PMF1, PNN, POLB, POLRMT, POM121, PPIL2, PPP1R15B, PPP2R1A, PPP4C, PPP4R3A, PRELID1, PRELID3B, PRKAR1A, PRUNE1, PSAP, PSMB7, PTGR2, PTMA, PTP4A1, PURB, PYCR1, RANBP1, RBM4B, RBMX, RBMXL1, RGS12, RNF6, RNPS1, RPL10A, RPL24, RPLP1, RPS28, RRP15, RSU1, SARAF, SBDS, SCAMP3, SEC24C, SERINC1, SETD5, SF1, SFPQ, SHC1, SIN3A, SIX4, SKP1, SLC17A5, SLC35E3, SLC39A7, SLC3A2, SLC4A1AP, SLC7A6, SMG1, SMG5, SMG7, SNRNP200, SNRPD1, SNX3, SP3, SPRYD4, SRRM2, SSB, SSR1, SSU72, SURF4, SYNE2, TANGO2, TBC1D10B, THAP2, THOC3, TMBIM6, TMED2, TMEM43, TMEM87A, TOB2, TOX4, TP53, TRAF7, TRIM26, TRIM28, TRIM56, TRIR, TUBA1A, TUBB, TXNDC9, TXNRD1, UBE2C, UBE2D3, UBE2N, UBR7, UBTF, UBXN7, USP34, VGLL4, VHL, VPS25, VPS26A, WDR46, WDR6, YTHDC1, YWHAB, YWHAH, ZBTB17, ZFP91, ZHX3, ZNF286A, ZNF786, ZWINT

Column: gb-2014-15-1-r15-S6.xls-MCF7up_significant_RBP_PWMs-Unnamed_1
Caption: binding proteins associated with the 20 most significantly enriched RNAcompete position weight matrices (PWMs) [3**6**]  Additional file 6: Table S5Human RBP RNAcompete PWMs with significantly (P < 0.01) higher scores in the region ±25 nucleotides around top versus random positions with significantly enhanced occupancy in MCF7 versus HEK293 cells  Click here for file
Genes (25): A1CF, CELF3, CELF4, CELF6, CPEB2, CPEB3, ELAVL1, ELAVL2, HNRNPC, HNRNPCL1, MATR3, MBNL1, MBNL3, PCBP2, PCBP4, PTBP1, RALY, RBM41, RBMS3, SFPQ, SNRPA, TIA1, U2AF2, ZFP36, ZNF638

Column: gb-2014-15-1-r15-S5.xls-Table_S3-Unnamed_8
Caption: relative to HEK293 cells and excluded sites in differential exons (Additional files 4 and **5**)  Additional file 5: Table S4Top 300 positions with significantly decreased occupancy in MCF7 versus HEK293 cells  Click here for file
Genes (247): ABL2, ABT1, ADPRS, AEN, ALKBH4, ALKBH5, AMD1, APRT, ARF6, ARMH3, ARPC3, ASAP1, ASNSD1, ATF5, ATP6V0A1, B4GALT3, BAG5, BANP, BEX3, BLOC1S2, BTG1, CBX3, CCT2, CDK1, CDKN1B, CDV3, CENPN, CHCHD3, CHCHD4, CHD1L, CHEK2, CLN8, CLNS1A, CNOT4, CNOT7, CNPY3, COMT, COX18, COX19, CXorf38, DCAF15, DCP2, DDB1, DDX3X, DHTKD1, DIABLO, DKC1, DNAJA3, DNAJC22, DVL3, EEF1A1, EIF2A, EIF2S3, EIF3B, EIF3F, EIF4A3, ELAVL1, EMD, EPN1, ESYT2, EZH2, FAM20B, FBXL18, FEM1C, FEN1, FKBP10, FOXN3, FUBP3, G2E3, GCLM, GLRX5, GNB1, GRPEL1, GRWD1, GSTM3, GTF3C6, HDAC1, HIKESHI, HLTF, HM13, HMGN2, HNRNPAB, HNRNPU, HNRNPUL1, HPRT1, HSPA1B, HSPA4, HUWE1, ICMT, IER2, IFT80, ILF3, IREB2, ITPRID2, JTB, KCTD20, KDM5C, KHSRP, KLHL8, LIMD1, LRRC58, LRRC59, LTO1, LYAR, MAFK, MAGEF1, MAPK1IP1L, MARCKSL1, MCM7, MCUR1, MDM2, MESD, METTL2A, MKKS, MLF2, MORF4L1, MRFAP1, MRFAP1L1, MRPS16, MZT2B, NAA25, NAA50, NCSTN, NDUFB7, NF2, NFS1, NSD2, NTN1, NUCLEOLIN, NUDC, NUP188, NUP98, ORMDL3, PABIR2, PAK4, PBX2, PCBD1, PCLAF, PDCD7, PDE12, PGRMC1, PIGX, PLA2G12A, POGZ, PPP2CA, PPTC7, PRAF2, PRDX4, PRELID1, PRPF19, PSMA4, PSMD9, PTGR2, PTMA, PTP4A1, PTP4A2, PTS, QTRT2, RAB11FIP1, RAB35, RACGAP1, RAD18, RAP1A, RBAK, RBSN, REPIN1, RHEB, RIMOC1, RNF185, RNF6, RNF7, ROMO1, RPL17, RPL18, RPL23A, RPP14, RPS2, RPS28, RPS6, RPSA, RSBN1L, RSL1D1, SAAL1, SAP18, SCAMP1, SETDB1, SF3B1, SIN3B, SKP1, SLC31A1, SLC33A2, SNX17, SOX4, SPATS2, SPCS2, SPG11, SRP14, SRRM2, SRSF2, SRSF5, SSU72, STX16, SYAP1, SYNCRIP, SZRD1, TADA3, TARDBP, TBCA, TBCB, TCF3, TDG, TECR, TFAP4, TM9SF3, TMEM14B, TMEM192, TMEM209, TMEM245, TMEM41A, TMEM41B, TMPO, TNPO2, TOMM5, TRIR, TSC2, TSPYL1, TTI2, TTPAL, TXN, U2AF1, UBAP1, UBE2D2, UBE2F, UBE2I, UNKL, USP22, USP9X, WHAMM, XIAP, XRN2, ZNF106, ZNF525, ZNF664, ZNF765, ZNF766, ZNF786, ZWINT

Column: gb-2014-15-1-r15-S7.xls-HEK293up_significant_RBP_PWMs-Unnamed_1
Caption: the top 300 positions with significantly increased (A) or decreased (B) T-C transitions in MCF**7**  Additional file 7: Table S6Human RBP RNAcompete PWMs with significantly (P < 0.01) higher scores in the region ±25 nucleotides around top versus random positions with significantly decreased occupancy in MCF7 versus HEK293 cells  Click here for file
Genes (30): ACO1, ANKHD1, EIF4B, ENOX1, ESRP2, FMR1, FUS, FXR2, G3BP2, HNRNPA2B1, HNRNPH2, LIN28A, NONO, NOVA2, PPRC1, RBM4, RBM45, RBM4B, RBM5, RBM8A, RBMX, SAMD4A, SNRPA, SRSF1, SRSF2, SRSF4, SRSF7, SRSF9, YTHDC1, ZC3H10
